Paper: PMC12422279
Gene lists read by software from the paper's tables and supplementary files (Rummagene). Names were converted to human gene symbols, whatever the organism studied; row order is not kept.

Column: peerj-13-19946-s006.xlsx-Camera_trapping_results-Camera_id
Genes (23): ACRBP, ADAM2, BRDT, CRISP2, CTCFL, DDX43, DDX53, DKKL1, FMR1NB, FTHL17, KDM5B, KNL1, LDHC, LIPI, LUZP4, MORC1, NXF2, PAGE5, PRSS50, SAGE1, SPA17, SPO11, TFDP3
